Paper: PMC9696036
Gene lists read by software from the paper's tables and supplementary files (Rummagene). Names were converted to human gene symbols, whatever the organism studied; row order is not kept.

Column: life-12-01687.pdf-0-Gene
Genes (7): GPR21 GPR26 GPR39 GPR6 GPR82 IL10 IL6
